Gene lists read by software from the paper's tables and supplementary files (Rummagene). Names were converted to human gene symbols, whatever the organism studied; row order is not kept.

Genes (5): APC, CD200, CD33, CD5, FCGR1A
Column: AJLM-11-1458.nxml--Unnamed_5
Caption: the normal and abnormal controls (10 for each of the respective ClearLLab tubes; see **Table 2**)  Reagents used with the ClearLLab 10C panels verified at the Charlotte Maxeke Johannesburg Academic Laboratory in Johannesburg, South Africa, August 2019 – November 2019APCCD200CD5‡CD64CD33

Paper: PMC9350555
